Paper: PMC8885367
Source: Rummagene, which extracts columns of genes from supplementary tables. Genes are given as human symbols even where the study used another organism, and not in the table's order.

Column: mmc1.docx-0-Supplementary_Table_1_Primer_sequences_and_concentrations_for_quantitative_PCR
Genes (21): BNIP3, BCL2L11, BCL2L2, BIK, BAX, BCL2, BCL2L1, BCL2A1, MCL1, BAD, BOK, PMAIP1, ACTB, BID, BBC3, BCL2L10, HPRT1, BMF, BECN1, BAK1, BNIP3L

Column: mmc1.docx-1-Supplementary_Table_2_Expression_of_BCL2-related_genes_in_AML_cell_lines1
Genes (19): BNIP3L, BMF, BCL2A1, BOK, BAK1, BCL2L10, BAD, BID, PMAIP1, BIK, BCL2L2, MCL1, BCL2, BECN1, BBC3, BNIP3, BAX, BCL2L11, BCL2L1
